Paper: PMC8620949
Gene lists read by software from the paper's tables and supplementary files (Rummagene). Names were converted to human gene symbols, whatever the organism studied; row order is not kept.

Column: jpm-11-01225.nxml--Unnamed_0
Caption: was able to identify these markers as being prognostic in patients with progressive disease. **Table 3**  Prevalence of gene expression levels beyond the prognostic cut-off threshold levels as assessed for samples taken at primary diagnosis and at progression. The absolute and relative numbers of positive findings beyond these thresholds are shown for the healthy donor group and the respective patient group. Univariate Cox hazards for OS are shown for both groups of patients, each stratified by the prognostic cut-off threshold values of the respective gene markerMarkerEpithelial cell-specificEpCAMCK19Ciliated epithelial cell-specificBPIFA1Cancer stem cell-relatedNANOGPROM1METCancer-relatedUCHL1GRPTERTCDH5EMT-relatedFAM83APTHLHERBB3TWIST
Genes (13): BPIFA1, CDH5, ERBB3, GRP, KRT19, MET, NANOG, PROM1, PTHLH, SACK1A, TERT, TWIST1, UCHL1
